Paper: PMC10806268 (part 38 of 167)
Source: Rummagene, which extracts columns of genes from supplementary tables. Genes are given as human symbols even where the study used another organism, and not in the table's order.

Column: mmc5.xlsx-h_all_v2022_1_Hs_symbols-Unnamed_112
Genes (1625): ABCA2, ABCA5, ABCC3, ABCC8, ABCE1, ABCG8, ABITRAM, ABL1, ACAD10, ACAT1, ACKR1, ACKR5, ACLY, ACO1, ACOT6, ACOT9, ACP4, ACSL1, ACTA1, ACTB, ACTC1, ACTL6A, ACTL6B, ACTN2, ACVR1B, ACVR1C, ADAM17, ADAMTS1, ADAMTS13, ADAMTS16, ADAMTS9, ADAMTSL1, ADARB2, ADAT1, ADCY6, ADGRG3, ADGRV1, ADM, ADNP, ADORA1, ADRA1A, ADRA2C, ADRM1, AGBL1, AGER, AGO2, AGRN, AGT, AGTR1, AGTR2, AHCY, AHR, AIF1, AJUBA, AKR1B10, AKT1, ALB, ALDOB, ALG10B, ALG6, ALKBH1, ALOX15, ALOX5, AMBN, AMDHD2, AMELX, AMFR, AMOTL1, AMOTL2, AMPD3, ANAPC16, ANAPC7, ANG, ANGPT2, ANK2, ANKH, ANKLE1, ANKRD1, ANKRD13A, ANKRD2, ANKRD28, ANKRD31, ANO4, ANXA1, ANXA6, ANXA7, APLF, APOA4, APOBEC3C, APOC2, APOD, APOE, APOLD1, APP, APPL2, AQP11, ARAP3, ARF6, ARG1, ARHGAP11B, ARHGAP6, ARID1A, ARID3C, ARID5A, ARRB1, ARRB2, ASB7, ASPA, ASPSCR1, ASS1, ATF2, ATF3, ATF6B, ATP10B, ATP13A2, ATP1A2, ATP1B2, ATP2A1, ATP2A2, ATP2A3, ATP2B4, ATP5F1E, ATP5PO, ATP6V0D1, ATP6V1F, ATP6V1G2, ATP8A2, AURKC, AVPR2, AXL, B2M, B4GALT1, B4GALT3, BACE2, BAD, BAIAP2L1, BARD1, BAX, BBS7, BCHE, BCKDHB, BCL10, BCL2, BCL2L1, BCL2L13, BCL6, BCR, BET1L, BEX3, BGN, BIK, BIN3, BLMH, BMI1, BMP2, BMP4, BMP6, BMP7, BMPR1A, BMX, BNC2, BPGM, BPIFB4, BRAF, BRD4, BRD7, BRD8, BRK1, BSG, BSND, BTG1, BTG3, BTK, BTNL8, BUB3, C4A, C9orf72, CACNA1C, CACNA1G, CACNB1, CACNG4, CACNG7, CAD, CADM1, CALHM3, CALR, CALU, CAMK4, CAMSAP3, CAPG, CAPN1, CAPN3, CAPZA3, CARTPT, CASC3, CASP3, CASP4, CASR, CATSPERQ, CAV1, CAV3, CAVIN3, CBLB, CBR1, CBY1, CCAR2, CCDC181, CCDC61, CCDC62, CCL15, CCL5, CCN2, CCN3, CCNA1, CCND1, CCNT2, CCNY, CCR6, CCZ1, CD109, CD14, CD1B, CD1D, CD200, CD207, CD27, CD2AP, CD36, CD3E, CD3G, CD40LG, CD44, CD6, CD63, CD80, CD86, CDC20, CDC27, CDC42, CDC42BPA, CDC42EP4, CDC42SE2, CDH26, CDK1, CDK5R2, CDK5RAP1, CDK5RAP3, CDK7, CDKN1A, CDKN2A, CEBPD, CELA1, CELSR2, CENPF, CEP250, CEP72, CES2, CFAP69, CFC1, CFHR3, CFL1, CFLAR, CFP, CGA, CHD5, CHD7, CHEK1, CHEK2, CHM, CHMP2B, CHMP4C, CHN1, CHP2, CHRAC1, CHRNA3, CHRNA7, CHRNB1, CHRNB2, CHRNB4, CHRNG, CHST11, CHST13, CHUK, CIBAR1, CIT, CLASP1, CLASRP, CLDN1, CLDN12, CLDN18, CLDN5, CLDN6, CLEC14A, CLIP1, CLK2, CLK4, CLN3, CLN5, CLSTN1, CLTRN, CMTM5, CNBD2, CNGA1, CNR1, CNST, COA8, COL11A1, COL16A1, COL1A1, COL4A3, COL8A2, COLEC11, COMMD1, COPS6, COPS7B, COPS8, CORO1C, CPA4, CPLANE2, CPT1A, CPT1B, CR2, CRABP2, CRB3, CREBBP, CREM, CRHBP, CRHR1, CRIPTO, CRKL, CRMP1, CRP, CRTC1, CRTC2, CRY1, CRY2, CRYAB, CRYZ, CSF1, CSF1R, CSF2, CSF2RA, CSK, CSNK2A1, CSRP2, CTC1, CTDP1, CTNNB1, CTR9, CTSA, CTSG, CTSH, CUL3, CUL4A, CUL4B, CUL7, CX3CL1, CXCL10, CXCL12, CXCL16, CYB561A3, CYB5R2, CYBA, CYFIP1, CYP26B1, CYP27B1, CYP2A6, CYP2B6, CYP2D6, CYP2W1, CYP4A11, CYP8B1, DAB2, DAB2IP, DACT1, DAG1, DAP3, DAZ4, DBR1, DCAF12L1, DCDC1, DCLRE1C, DCPS, DCTN1, DDHD2, DDI2, DDIT3, DDOST, DDT, DDX3X, DDX54, DEFB124, DEK, DENND3, DEPTOR, DHCR24, DHFR, DHX30, DIP2B, DKK1, DLAT, DLD, DLG1, DLG2, DLG3, DLL1, DLL4, DMAP1, DMBT1, DMPK, DMRT3, DNAH3, DNAJB2, DNAJC4, DNASE1L3, DNM2, DNM3, DOCK10, DOCK7, DOT1L, DPM1, DPP4, DPYSL3, DRC7, DRD1, DRD2, DRD3, DSCAM, DSG3, DSG4, DSTN, DTNB, DUSP10, DUSP7, DVL2, DYNC1LI1, DYNLL2, DYRK1A, EARS2, EBAG9, ECE1, EDN3, EDNRB, EEF1A2, EEF1AKMT3, EEF2, EEF2K, EFCAB9, EFHC2, EFNA2, EFNA5, EFNB2, EGF, EGFR, EGLN1, EGLN2, EHD1, EHD2, EIF4A1, EIF4G1, EIF5AL1, ELAVL4, ELOVL2, ELP4, EMILIN1, EML4, EN1, ENDOG, ENG, ENTPD5, EP300, EPHA2, EPHA4, EPHA5, EPHB2, EPHB3, EPM2AIP1, EPPIN, EPS8, EPS8L2, EPX, ERAL1, ERC2, ERCC1, ERCC3, ERCC6, ERCC8, ERFE, ERRFI1, ESPL1, ESR1, ETHE1, EVI5L, EVL, EXO1, EXOC2, EXOC3L1, EXOC8, EYA1, EYA2, EZH2, F11, F2, F8, FAAH2, FABP1, FAM162A, FANCC, FAR1, FAT3, FBN2, FBXO32, FBXO44, FBXO5, FBXW2, FCRL3, FER, FERMT1, FEZ2, FFAR3, FGF10, FGF12, FGF13, FGF19, FGF2, FGF3, FGF4, FGF5, FGF8, FGFR2, FGFR3, FIBP, FIS1, FITM2, FKBP4, FLNA, FLOT2, FLRT2, FMN1, FMNL2, FMO4, FN1, FNBP1L, FOXB1, FOXC1, FOXD2, FOXJ1, FOXP1, FRMD4A, FSCN3, FSHB, FURIN, FUT1, FUT7, FUT8, FXYD4, FYN, FZD2, G6PC3, GABRE, GADD45B, GADD45GIP1, GALNTL5, GANAB, GART, GAS6, GATA1, GATA2, GATA3, GATA6, GATC, GATD1, GBA1, GBF1, GCG, GCHFR, GCK, GCN1, GDF3, GDF7, GFPT1, GFRAL, GGT1, GHRH, GHRL, GINS3, GIT1, GLI1, GML, GMPPB, GNAI2, GNAL, GNAZ, GNB1, GNG8, GNGT1, GOLGA2, GOLGA4, GON4L, GORAB, GORASP1, GOT1, GPATCH1, GPC1, GPC3, GPC4, GPD1, GPER1, GPLD1, GPR151, GPR179, GPR88, GRAMD1A, GRAMD2A, GRB2, GREM1, GRHL1, GRIA2, GRIA3, GRIA4, GRIN1, GRIP2, GRK2, GRM1, GRM5, GRN, GSK3B, GSN, GSTM2, GSTO1, GTF2A1, GTF2F1, GUCY2F, H1-2, H1-4, H2AC18, H2AC19, H2AC4, H2AX, H2BC13, H2BC15, H2BC8, H2BC9, H3-4, H3C12, H3C4, H3C7, H4C11, H4C12, H4C14, H4C15, H4C2, H4C3, H4C5, H4C6, HACD4, HADH, HADHA, HAMP, HAND1, HARS2, HAVCR1, HBB, HCAR2, HCLS1, HDAC1, HDAC10, HDAC3, HDAC7, HEBP2, HERPUD1, HES1, HEY2, HGS, HHEX, HHIP, HIF1A, HIKESHI, HIP1, HIVEP1, HLA-A, HLA-DMA, HLA-DQB1, HLA-DRB1, HLA-E, HLA-G, HMGA2, HMGB2, HMGN1, HMOX2, HNF1A, HNF1B, HNRNPD, HOGA1, HOXA2, HOXB4, HOXD11, HPSE, HRH1, HSD11B2, HSD3B1, HSD3B7, HSF1, HSP90AA1, HSP90AB1, HSPA2, HTR1B, HTR2A, HTR3B, HTR7, HTRA4, HYAL3, ICOSLG, ID2, ID4, IDH1, IDH3A, IDO1, IDUA, IFI16, IFIH1, IFIT1, IFNA17, IFNA7, IFNA8, IFNB1, IFNG, IFNGR1, IFT122, IL10, IL17A, IL18, IL18R1, IL1A, IL1B, IL1R2, IL1RN, IL22RA1, IL22RA2, IL24, IL2RG, IL33, IL34, IL36A, IL4, IL4I1, IL6ST, IL9, ILK, INAVA, INCENP, INHA, INHBA, INHBB, INHBE, INPP5J, INSC, INSRR, IRAK4, IRF3, IRS4, IRX3, ISG20L2, ISL1, ITCH, ITFG2, ITGA3, ITGA5, ITGA9, ITGB3, ITGB6, ITIH4, ITPKB, ITPR2, JAG1, JMJD1C, JMJD4, JUN, KANK2, KANK4, KASH5, KAT7, KCNA1, KCND3, KCNE1, KCNE4, KCNH3, KCNH7, KCNJ12, KCNJ15, KCNJ2, KCNK1, KCNK12, KCNK16, KCNMA1, KCNMB1, KCNMB4, KDELR2, KDM1B, KDM5D, KEL, KHDRBS2, KIF14, KIF15, KIF17, KIF1A, KIF21A, KIF23, KIR2DL4, KISS1, KITLG, KLF17, KLF4, KLF6, KLHDC2, KLHDC8B, KLHL15, KLHL22, KLHL9, KLRD1, KMO, KMT2A, KMT5B, KREMEN1, KRT17, KRT27, KRT35, KRT40, KRT6B, KRT72, KRTAP10-11, KRTAP19-6, KTN1, LACRT, LAMA3, LAMB2, LAMP3, LAMP5, LCMT1, LDLRAP1, LEMD2, LEP, LEPR, LGALS3, LGALS9, LIF, LILRB5, LIPH, LNPEP, LOC102723407, LOXL2, LPA, LPAR1, LPAR4, LPCAT4, LPL, LRFN4, LRGUK, LRIG2, LRRK2, LRRN3, LSM1, LSM4, LY6G6D, LYN, MACF1, MAD1L1, MADCAM1, MAGED1, MALL, MALT1, MAMSTR, MAP2K2, MAP3K2, MAP3K3, MAP3K7, MAPK1, MAPK13, MAPK14, MAPK7, MAPK8IP2, MAPT, MARK2, MATN1, MATN4, MBIP, MCM6, MDM2, ME1, MEF2C, MEGF8, MEN1, MESD, METTL8, MFNG, MFSD2A, MGARP, MGAT5, MIEF1, MIGA1, MIOX, MLLT3, MMD, MMP12, MMP13, MMP19, MMP3, MMRN2, MNDA, MON1B, MPHOSPH10, MR1, MRE11, MRGBP, MRGPRF, MRPS26, MSH2, MSH5, MST1R, MT-CYB, MT-ND2, MT-ND4, MT3, MTA1, MTA2, MTERF4, MTFR2, MTLN, MTNR1A, MTNR1B, MTOR, MTTP, MUC1, MUC20, MUS81, MVK, MYF5, MYH4, MYH8, MYL3, MYO7A, MYO7B, MYOC, NAAA, NABP1, NABP2, NADK2, NADSYN1, NAGS, NAIF1, NANOG, NANOS1, NAPB, NAXE, NBAS, NCALD, NCAPH2, NCBP1, NCBP2, NCF1, NCOR1, NCSTN, NDFIP1, NDUFA11, NDUFA13, NDUFA5, NDUFB2, NDUFC1, NDUFC2, NEDD1, NEDD4L, NEU4, NEUROD2, NEUROD4, NEUROG1, NF1, NFATC1, NFE2L2, NFKB1, NFKBIA, NFKBIE, NGF, NIBAN1, NKX2-5, NKX2-8, NLE1, NLGN3, NLGN4X, NLRP3, NLRP5, NME2, NMT1, NOD1, NOD2, NODAL, NOP2, NOP53, NOS2, NOS3, NOTCH1, NOTCH2NLA, NPC1, NPM1, NPNT, NPR1, NPTN, NPY, NPY1R, NQO1, NR2E1, NRAS, NRGN, NRP1, NSD2, NSL1, NSUN2, NT5E, NTF3, NTN5, NTRK2, NTSR1, NUDC, NUDT16L1, NUDT17, NUS1, NVL, OAT, OAZ3, OBSL1, OCRL, ODF2, OGG1, OLIG1, OPRL1, OR10AD1, OR10G8, OR13C2, OR4B1, OR4D5, OR4M2B, OR5B21, OR5M8, OR8B12, OR8J3, ORC2, OSBP, OSBPL8, OSGEP, OTOF, OTUB1, P2RX3, P2RX6, P2RY6, P3H2, PAEP, PAF1, PAFAH1B1, PAK1, PAK2, PAK6, PAM, PAPPA, PARK7, PATL1, PCDHAC2, PCGF2, PCK1, PCK2, PCM1, PCNT, PCSK4, PCSK9, PCTP, PDCD2, PDE3A, PDE3B, PDE4A, PDE4B, PDGFRB, PDK4, PDPK1, PDX1, PELI2, PEX14, PF4, PFKM, PGLYRP2, PGM2, PGM5, PGP, PHACTR2, PHB1, PHEX, PHKA2, PHLDA1, PI3, PI4K2A, PI4KB, PICK1, PIERCE2, PIGP, PIK3C3, PIK3CB, PIK3CG, PIK3R2, PINK1, PIP4K2A, PITX3, PKD2, PKDCC, PKN3, PKP3, PLA2G3, PLA2G4F, PLA2R1, PLAT, PLCB1, PLCB2, PLCG2, PLD1, PLD4, PLEKHF1, PLG, PLSCR2, PLXNB3, PLXND1, PM20D1, PNPT1, POLH, POLM, POLR2E, POLR2F, POLR3H, POU4F2, PPARA, PPARD, PPARGC1B, PPM1A, PPM1E, PPM1K, PPP1CA, PPP1CC, PPP1R15B, PPP1R1B, PPP1R3C, PPP2CB, PPP2R1B, PPP2R3C, PPP2R5B, PPP3CA, PPP3CB, PPP3CC, PRCP, PRDM9, PRDX2, PRDX6, PRKAA1, PRKACA, PRKAR1B, PRKCD, PRKCE, PRKD1, PRKD2, PRKDC, PRKN, PRLR, PRMT8, PROKR2, PRPF40B, PRSS3, PSEN1, PSMA8, PSMB5, PSMB6, PSMB9, PSMD9, PSME1, PSME2, PTCD2, PTCH1, PTEN, PTGES, PTGES3, PTGS1, PTGS2, PTK2, PTK2B, PTK6, PTK7, PTN, PTPMT1, PTPN3, PTPRC, PYCR2, PYDC1, PYDC5, QKI, RAB11A, RAB11FIP5, RAB32, RAC1, RAD23B, RAD51C, RAD52, RAD9B, RAG1, RAG2, RALBP1, RANBP6, RANGAP1, RANGRF, RAPGEF4, RARA, RASIP1, RBBP4, RBFOX1, RBM15, RBM3, RBM6, RBPMS, RC3H1, RCOR1, RCSD1, RDH16, RECK, RELL1, REM2, RETN, RETREG2, RFC2, RGS2, RHAG, RHOA, RHOD, RIC1, RIF1, RILP, RILPL2, RIMS3, RIN2, RIPK3, RIPOR2, RLN2, RNASE3, RNF151, RNGTT, ROCK2, RPA1, RPGRIP1L, RPH3A, RPIA, RPL10L, RPL13A, RPL18, RPL23A, RPL26, RPLP0, RPS28, RPS29, RPS4Y1, RPS5, RPS6KB1, RPS9, RPTOR, RRAGA, RRP8, RSAD2, RSL1D1, RSPH4A, RTEL1, RTN4, RTN4RL1, RTP5, S100A10, S100A8, S1PR5, SAG, SAMD14, SASH3, SATB1, SAXO2, SCARA5, SCGB2A1, SCIMP, SCN2B, SCN5A, SCRIB, SCYGR5, SCYL2, SEC61B, SEH1L, SELENOS, SEMA3D, SEMA3E, SEMA3F, SEMA5A, SERPINC1, SERPINE1, SETD4, SETD5, SF3B2, SFRP1, SFRP2, SFTPB, SGMS1, SGO1, SH3BP1, SH3RF1, SHC3, SHLD2, SHMT1, SHOX2, SHQ1, SIK2, SIRT2, SIX4, SKAP1, SKP2, SLA, SLC10A7, SLC12A8, SLC13A4, SLC15A2, SLC16A4, SLC17A8, SLC1A1, SLC1A2, SLC1A6, SLC20A2, SLC22A13, SLC22A2, SLC23A1, SLC25A12, SLC25A19, SLC25A22, SLC25A23, SLC25A29, SLC25A34, SLC25A46, SLC25A5, SLC26A3, SLC26A7, SLC27A2, SLC2A6, SLC36A2, SLC37A1, SLC37A4, SLC39A7, SLC39A8, SLC41A1, SLC44A4, SLC44A5, SLC47A1, SLC51B, SLC5A5, SLC6A11, SLC6A12, SLC6A7, SLC7A1, SLC7A11, SLC7A4, SLC8A1, SLC8A3, SLC8B1, SLC9B1, SLIT3, SMAD2, SMAD3, SMARCA1, SMARCB1, SMARCC2, SMARCD1, SMG1, SMPD1, SMPD2, SMPD3, SMS, SNAI2, SNCA, SNRNP40, SNRPA, SNRPB, SNX14, SNX16, SNX19, SNX2, SNX6, SOAT1, SOCS1, SOD2, SORBS1, SOS1, SOX15, SOX21, SOX5, SOX9, SP1, SPACA1, SPACA3, SPHK1, SPHK2, SPI1, SPINK1, SPINK5, SPON1, SPPL2B, SPRED2, SPTAN1, SPTBN4, SPTLC2, SRARP, SRC, SRCAP, SRD5A2, SREK1, SRF, SRGAP2, SRGN, SRPK3, SRSF12, SSH1, SSR3, ST3GAL2, STAB2, STAT3, STEAP4, STK3, STK39, STK4, STMN4, STN1, STOML2, STON1, STPG1, STX12, STX18, STX1B, STX4, STX7, STXBP4, SULT1B1, SUMO1, SUN1, SUN2, SUPT6H, SVIL, SVIP, SYCP3, SYDE1, SYK, SYNE2, SYNJ2, SYNPO2L, SYT4, SYVN1, TACR2, TACSTD2, TADA2A, TAF11L2, TAF9, TAOK1, TBC1D26, TBC1D2B, TBCD, TBL1XR1, TBX2, TBX6, TCAP, TCF7L2, TERB1, TERF1, TERF2IP, TET1, TEX14, TEX261, TF, TFCP2L1, TFDP3, TGFB3, TGFBR2, TH, THBS1, THOC5, THUMPD2, THY1, TIA1, TIE1, TIMM10B, TLCD3B, TLE2, TLR2, TLR3, TLR4, TLR9, TMBIM1, TMBIM6, TMEM108, TMEM37, TMPRSS11E, TMSB4X, TNF, TNFAIP6, TNFSF11, TNIK, TNNI3, TNP1, TOMM5, TOMM70, TOR2A, TP53, TP53INP1, TPBG, TPCN2, TPI1, TPSAB1, TRAF1, TRAPPC10, TRAPPC14, TRAPPC9, TRARG1, TRAT1, TREX1, TREX2, TRIM34, TRIM36, TRIM4, TRIM40, TRIOBP, TRMT10B, TRPC1, TRPM1, TRPM5, TRPM6, TRPV4, TRPV5, TSC1, TSEN2, TSPYL6, TTC4, TTF2, TTK, TUBA1C, TUBAL3, TUBB1, TULP1, TULP3, TUSC2, TWF2, TWIST1, TWIST2, TXNDC2, TXNL1, TYMS, UBC, UBE2B, UBE2C, UBE2J2, UBE2N, UBE3A, UBE3B, UBQLN1, UBQLN4, UBR2, UBR3, UBXN1, UBXN2B, UGGT1, UGT1A3, UGT2B7, ULK2, UMOD, UNC5B, UPF1, UQCRB, UQCRC1, UQCRQ, USP13, USP26, USP33, USP5, USP6, VASP, VAV2, VCP, VEGFA, VEGFB, VPS28, VPS33A, VTN, WAC, WASHC4, WDPCP, WFDC10B, WFDC9, WFS1, WLS, WNK1, WNT10A, WNT10B, WNT11, WNT3A, WNT5A, WRAP73, WRN, WWP2, XBP1, YIPF7, YWHAG, ZBTB1, ZBTB20, ZC3H11B, ZC3H12A, ZC3H12B, ZEB2, ZFP36L1, ZIC1, ZMIZ1, ZNF234, ZNF304, ZNF510, ZNF521, ZNF599, ZNRF2, ZPLD1, ZYX

Column: mmc5.xlsx-h_all_v2022_1_Hs_symbols-Unnamed_113
Genes (1619): AAAS, AADAC, AAMP, AANAT, ABCA2, ABCA4, ABCC8, ABCG1, ABHD17A, ABHD5, ABI3, ABL1, ACAT2, ACLY, ACOX1, ACOX2, ACP2, ACSF3, ACSL1, ACSL3, ACSS1, ACTB, ACTG1, ACTL6A, ACTL6B, ACTN2, ACTN3, ACVR1, ACVR2A, ADAM15, ADAM17, ADAM22, ADAMTS10, ADAMTS8, ADCY7, ADCY8, ADGRE1, ADGRV1, ADNP, ADORA2A, ADRB2, AGAP2, AGER, AGMAT, AGO2, AGO3, AGTR1, AJAP1, AKR1C3, AKR1D1, AKR7A3, AKT1, AKT2, ALDOA, ALG6, ALMS1, AMBP, AMBRA1, AMFR, ANAPC5, ANGPT1, ANK1, ANK2, ANK3, ANKRD23, ANO6, ANOS1, ANXA1, ANXA3, AOC3, AP2S1, AP3B1, APAF1, APBB1, APLF, APLN, APLNR, APOA1, APOBEC1, APOBEC3A, APOC2, APOC3, APOE, APP, APPL1, AQP1, AREL1, ARF4, ARFGAP1, ARG1, ARHGAP21, ARHGAP29, ARHGAP40, ARHGEF15, ARHGEF18, ARHGEF19, ARHGEF2, ARID1A, ARID4A, ARL4A, ARL6IP1, ARRB2, ASAP3, ASB8, ASH1L, ASIC3, ATAD5, ATF2, ATF4, ATF6B, ATG4A, ATG5, ATL1, ATM, ATOH7, ATP10A, ATP10D, ATP11B, ATP11C, ATP13A2, ATP1A1, ATP1B3, ATP2B1, ATP4A, ATP6V0A1, ATP6V1H, ATPSCKMT, ATR, AURKB, AUTS2, AWAT1, AXIN1, AXL, B2M, B3GNT9, B4GALT1, B4GALT2, B4GALT6, BACH1, BAD, BAMBI, BAX, BAZ2A, BBC3, BBS1, BBS2, BBS4, BBS5, BCAS3, BCL2, BCL6, BCL7A, BDNF, BEND3, BEND6, BEST1, BEST3, BHLHE23, BIRC7, BLOC1S6, BMERB1, BMP2, BMP2K, BMP4, BMP6, BMPER, BMPR1B, BMPR2, BNIP3, BOD1L1, BPIFB2, BRAF, BRD8, BRD9, BRF2, BSG, BTC, BTN2A1, C10orf90, C14orf39, C1QBP, C4B, C9orf72, CACNA1D, CACNB2, CACNG6, CACNG7, CACUL1, CALCB, CALY, CAMSAP3, CAPRIN2, CAPZA1, CASP6, CASP8, CASP9, CASQ1, CASR, CATSPER1, CATSPERG, CAV1, CBLC, CBR1, CBR3, CBY1, CCDC47, CCDC66, CCDC80, CCL16, CCL5, CCN1, CCNB1, CCND1, CCNG1, CCNH, CCNT1, CCR5, CCR7, CCT8L2, CD109, CD163, CD1C, CD1E, CD2, CD2AP, CD38, CD40LG, CD47, CD63, CD70, CD81, CD83, CD86, CD99L2, CDADC1, CDC123, CDC14B, CDC25B, CDC42EP4, CDC42SE2, CDCA5, CDK20, CDK5, CDK5RAP3, CDKAL1, CDS2, CDT1, CEACAM6, CEACAM8, CENPC, CENPM, CENPX, CEP20, CEP43, CEP97, CERK, CFAP157, CFAP61, CFD, CFL1, CHAMP1, CHD3, CHEK2, CHFR, CHKA, CHMP1A, CHMP1B, CHP1, CHRM1, CHRNA4, CHRNA7, CHRNA9, CHRNB1, CHRNB2, CHRND, CHUK, CHURC1, CIBAR1, CKS2, CLCA2, CLCN3, CLDN10, CLDN17, CLDN19, CLDN3, CLK3, CLN5, CLNK, CLTA, CMA1, CNGA2, CNOT4, CNR2, CNTF, CNTN4, COBL, COG4, COIL, COL11A2, COL16A1, COL1A2, COL4A4, COPA, COPS4, COPS5, COQ8A, COX4I2, COX6A2, COX6C, COX8C, CPB2, CPEB3, CPT1A, CPT1B, CPT2, CR1, CREB1, CREBBP, CRH, CRHR1, CRKL, CRTC1, CRYBA1, CSDC2, CSF1R, CSF2RB, CSF3, CSNK1A1L, CSNK1E, CSNK2A2, CSPG5, CST3, CTC1, CTLA4, CTNNA1, CTNNB1, CTNNBIP1, CTR9, CTRB1, CTSH, CTTN, CTTNBP2NL, CUL3, CUL4A, CWC22, CX3CL1, CXCL12, CXCL8, CXCR4, CYB5R1, CYC1, CYCS, CYFIP2, CYP11A1, CYP26C1, CYP2C19, CYP2E1, CYP4B1, CYP4F2, CYP4F8, DAAM2, DAB1, DAG1, DARS1, DBF4, DBN1, DBX1, DCAF8L1, DCANP1, DCLRE1B, DDB1, DDC, DDIT4, DDR2, DDX19A, DDX20, DDX23, DDX3X, DDX5, DEFB104B, DEFB114, DEFB126, DERA, DGUOK, DHFR, DHH, DHRS7B, DHX36, DHX9, DIRAS3, DISP3, DKK1, DLG1, DLG4, DLL1, DMAP1, DMRT1, DNAJB13, DNAJC19, DNAJC24, DNASE2, DNM2, DOCK2, DPAGT1, DPM2, DPYSL2, DPYSL5, DRD1, DRD2, DRD4, DSCAM, DSPP, DTNBP1, DTX3L, DUSP19, DUT, DVL1, DVL3, DYNC1H1, DYNC1I2, DYNLT4, E2F2, E2F4, ECM2, EDC3, EDN1, EDNRA, EFCAB7, EFCAB9, EFEMP1, EFNA2, EFNB2, EGF, EGFR, EGLN1, EGR2, EHD1, EHD2, EIF4E, EIF4ENIF1, ELAVL4, ELK1, ELK3, EMB, EMILIN1, ENOSF1, ENPP1, ENTHD1, ENTPD4, EPB41L4B, EPB41L5, EPC1, EPCAM, EPHA1, EPHA5, EPHA7, EPHB4, EPS8L2, ERBIN, ERCC2, ERCC4, ERI1, ERN1, ESRP1, ESRRB, ETF1, EXOSC6, EXT1, EYA2, F12, F2R, F9, FADD, FAM111A, FANCG, FANCM, FASTK, FBXL15, FBXL2, FCER1A, FCGR2B, FCGR3A, FER, FES, FEZ1, FEZF1, FFAR2, FGF10, FGF13, FGF14, FGF2, FGF21, FGF3, FGFR1, FGFR4, FGR, FHIP1B, FHOD3, FIG4, FIGN, FIMP1, FIS1, FLCN, FLNA, FLT3, FMO5, FN1, FOXC1, FOXF2, FOXG1, FOXK2, FOXM1, FOXO1, FOXP1, FOXP3, FRS2, FRYL, FTL, FURIN, FUT2, FUT7, FXYD3, FXYD4, FXYD5, FYN, FZD5, FZD6, FZR1, G6PD, GABBR1, GABRA2, GABRG1, GABRQ, GAD1, GADD45B, GAK, GAR1, GAS6, GATA3, GBA1, GBA2, GBP1, GBX2, GCKR, GCLC, GCNT1, GCNT2, GCNT4, GDPD1, GEM, GFRA1, GFUS, GGA1, GHR, GHRHR, GHSR, GIP, GIPR, GIT1, GLA, GLB1, GLI3, GLIPR2, GLRA1, GLRA3, GLYAT, GML, GNAI1, GNAO1, GNAS, GNB1, GNG2, GNG4, GOLGA3, GOLPH3, GP1BA, GPBAR1, GPC3, GPER1, GPLD1, GPR15LG, GPR17, GPR171, GPR21, GPR3, GPR35, GPR4, GPR68, GPRC5B, GPRIN1, GPS2, GPSM2, GPSM3, GREM1, GRHL2, GRIA1, GRIA2, GRIA3, GRID2, GRIK5, GRIN1, GRK3, GSK3B, GSN, GSTM2, GTF2A1L, GTPBP4, GUCY2D, H1-1, H1-3, H1-8, H2AB2, H2AB3, H2AC18, H2AC19, H2AC4, H2AC8, H2BC10, H2BC12L, H2BC14, H2BC15, H2BC17, H3C1, H3C10, H3C7, H3C8, H4C11, H4C14, H4C3, HABP4, HACL2, HADHB, HAND2, HAPLN4, HASPIN, HAUS7, HCLS1, HDAC1, HDAC2, HDDC2, HECTD1, HEMK1, HES1, HES5, HIF1A, HIF1AN, HIP1R, HIPK2, HJV, HLA-B, HLA-DMA, HLA-DMB, HLA-DRA, HLA-DRB3, HLA-G, HLX, HMCES, HMGB1, HMGCS2, HMX1, HMX2, HOXA3, HOXB5, HR, HRG, HS2ST1, HS3ST3B1, HS3ST4, HSD17B6, HSD3B2, HSP90AB1, HSPA8, HSPD1, HTR1B, HTR2A, HTR2B, HTR3D, HTRA4, HTT, HYAL1, ID2, ID4, IDO1, IFNA10, IFNA2, IFNA21, IFNA5, IFNA8, IFNB1, IFNGR1, IFNL3, IFT38, IFT52, IFT80, IGBP1, IGF1, IGF1R, IGFBP5, IL11, IL12A, IL20RB, IL27, IL34, IL4, IL6, IL7, IL7R, IMMP2L, IMPDH1, ING1, ING2, INHBA, INHBB, INHBC, INPP5D, INS, INTS11, INTS3, IQGAP1, IRAK1, IRAK3, IRS1, ISCU, ISL1, ISLR, ITGA2, ITGA2B, ITGB4, ITM2C, ITPR1, ITSN2, JAG2, JUN, JUP, KANK1, KAT14, KAT2A, KAT5, KCNA5, KCNC1, KCND2, KCNE1, KCNJ12, KCNJ16, KCNK10, KCNK2, KCNN1, KCNN2, KDELR1, KDELR3, KDM1A, KDR, KEL, KHSRP, KIF16B, KIF20B, KIF2B, KIFC2, KIT, KITLG, KLF5, KLHL7, KLK1, KLK11, KLRK1, KMT2E, KMT5B, KNTC1, KRT7, KRTAP10-2, KRTAP6-2, L1CAM, LAMA5, LAMB3, LAPTM5, LARP6, LAS1L, LCE1C, LCK, LEPR, LGALS9, LGI2, LGR4, LHCGR, LHX2, LHX5, LIAS, LIG4, LIMS1, LMAN1L, LMBR1L, LMO1, LMOD3, LOXL3, LPAR4, LPIN1, LPL, LPO, LRFN3, LRFN5, LRP5, LRRC32, LRRC4B, LRRC7, LRWD1, LSR, LTA, LTB4R2, LYN, MACF1, MAG, MAGEA3, MAJIN, MAML1, MAOB, MAP2K1, MAP2K5, MAP3K4, MAP3K5, MAPK1, MAPK14, MAPK15, MAPK3, MARCHF2, MARCHF3, MATN2, MBD3, MBLAC2, MCM2, MCM7, MCOLN2, MDK, MECOM, MED28, MEF2D, MEIOC, METTL21C, MIEF1, MIF, MIMS2, MINK1, MISP, MITF, MKX, MLH1, MLLT1, MMP13, MMP14, MMP25, MMP3, MMP9, MOGAT3, MPHOSPH6, MPI, MRAP2, MRAS, MRGBP, MRPL53, MRPL57, MRPS24, MSH2, MSI2, MSRA, MSX1, MT-ND1, MT-ND4L, MT-ND5, MT3, MTA1, MTCH1, MTCL1, MTF1, MTHFD1, MTMR2, MTOR, MTREX, MUC21, MUL1, MXRA5, MYBBP1A, MYC, MYF6, MYH11, MYH6, MYH9, MYL4, MYO10, MYO1A, MYO7A, MYO7B, NAA30, NACC2, NAIP, NAPEPLD, NCKAP1L, NCR3, NDEL1, NDNF, NDUFA13, NDUFAF1, NDUFB10, NDUFB3, NDUFC2, NDUFS1, NECAB2, NECTIN1, NECTIN3, NEDD1, NETO1, NEU1, NEURL1B, NEUROD1, NF1, NFATC4, NFE2L2, NFKB1, NFKBIA, NHP2, NINJ1, NKIRAS2, NKX2-5, NKX6-1, NLGN2, NMB, NME8, NMI, NOCT, NODAL, NOL12, NOS1, NOS1AP, NOTCH1, NOTCH2, NPAS2, NPHS2, NPM1, NPPA, NPPB, NPR1, NPR3, NPY1R, NPY5R, NR0B2, NR1H2, NRARP, NSF, NSG1, NTRK3, NTSR2, NUDT16, NUGGC, NUP155, NUP62, NUP62CL, NUP85, NUPR1, OBSL1, OC90, OCSTAMP, ODF2L, OGFOD1, OGT, OOEP, OR10A7, OR10G9, OR11H4, OR1G1, OR2H2, OR52E2, OR56B4, OR5A2, OR5M11, OR5T2, OR6Q1, OR8G5, OR8J2, OR9A4, ORC4, OS9, OSBP, OSBPL9, OSCAR, OSR2, OTUD7B, OVOL2, OXCT1, OXT, P2RX4, P2RX6, P4HB, PA2G4, PADI2, PAGR1, PAIP1, PAK2, PAK3, PALB2, PANK1, PANK2, PANX1, PAPPA, PAPSS1, PARK7, PARP4, PBRM1, PCDH17, PCDHAC1, PCGF2, PCK1, PCM1, PDCD10, PDCD11, PDCD1LG2, PDCD4, PDE4B, PDK2, PDRG1, PELI1, PER1, PFDN2, PFDN5, PFKL, PFKP, PGLYRP2, PGLYRP3, PGR, PHB2, PHF20, PHKB, PHOSPHO1, PI4K2A, PI4KA, PIGU, PIGX, PIGY, PIH1D1, PIK3CB, PIK3CD, PIK3CG, PIK3R1, PIK3R5, PIK3R6, PIM1, PIN1, PIP4K2A, PISD, PITPNB, PIWIL4, PKD1L3, PKHD1, PKLR, PKN3, PKP1, PLA2G2C, PLA2G5, PLA2G6, PLAA, PLAAT4, PLCH2, PLEK, PLEKHA4, PLK1, PLRG1, PLSCR1, PLSCR3, PM20D1, PMAIP1, PMP22, PNKP, PNPLA2, POLG2, POLR1G, POLR2K, POMT2, POP5, POU3F1, POU4F3, PPARD, PPARG, PPBP, PPEF2, PPIA, PPID, PPIL2, PPIP5K2, PPP1CC, PPP1R3D, PPP1R8, PPP1R9B, PPP2R3B, PPP2R5D, PPP3CC, PPP3R1, PPP4R3B, PRDM7, PRELID1, PRICKLE1, PRIM2, PRKAA1, PRKAA2, PRKACA, PRKACG, PRKAR2A, PRKCA, PRKCB, PRKCE, PRKCSH, PRKCZ, PRKD1, PRMT7, PRNP, PROC, PROS1, PROX1, PRPF40A, PRXL2A, PRXL2C, PSEN1, PSMA1, PSMA6, PSMA8, PSMB8, PSMB9, PSMD1, PSMD12, PSMD13, PSMD14, PSMD6, PSME3, PSRC1, PTAFR, PTBP1, PTCD2, PTCH1, PTEN, PTGDR, PTGES2, PTH, PTK2, PTK2B, PTMS, PTPN4, PTPRF, PTPRN, PTPRZ1, PYCARD, PYHIN1, PZP, RAB11FIP2, RAB11FIP4, RAB12, RAB14, RAB20, RAB23, RAB3A, RAB3GAP2, RAB7A, RABL3, RAD1, RAD17, RAD23A, RAD51AP1, RAET1E, RAG2, RALB, RAMP3, RANBP9, RAP1B, RAP1GAP2, RAPGEF4, RAPGEF6, RASGRF2, RASGRP4, RBBP8, RBM24, RBM5, RBMX, RBMY1B, RBPJ, RBX1, RC3H2, RCC1, RDH10, REG1A, REST, RETNLB, RFC1, RFC3, RGCC, RHBDD2, RHBDF2, RHCE, RHEB, RHOA, RHOB, RHOBTB2, RHOG, RHOH, RICTOR, RIMKLA, RIMS4, RING1, RINT1, RIOK3, RIPK2, RIPK3, RNASE4, RNASE7, RNF11, RNF13, RNF139, RO60, ROPN1, ROPN1B, ROR2, RORA, RPA2, RPL10A, RPL17, RPL18A, RPL23, RPL29, RPL36, RPL36A, RPL36AL, RPL7L1, RPLP1, RPP21, RPS10, RPS11, RPS15, RPS27A, RPS6, RPS6KB1, RSAD1, RSBN1, RTCB, RTN2, RUFY3, RUNX1, RUNX2, RUVBL2, RXRG, S100A9, SAR1B, SATB2, SCAF8, SCAMP1, SCAP, SCARB1, SCGB2A2, SCHIP1, SCN1A, SCN1B, SCN2A, SCN3A, SCP2, SCRIB, SCYGR7, SDHA, SEC14L2, SEC61A1, SEC62, SEMA3E, SEMA4A, SEMA4G, SEMA5A, SEMA7A, SEPTIN11, SEPTIN3, SEPTIN7, SERINC5, SERPINA10, SERPINA4, SERPINE2, SESTD1, SETBP1, SETD1B, SETD4, SETD5, SETX, SFN, SFR1, SFRP1, SFRP2, SFTPA2, SFXN4, SGIP1, SGMS2, SH2B3, SH3GL3, SH3GLB1, SH3RF1, SHH, SHLD2, SHMT2, SHOC2, SHTN1, SIK3, SIN3A, SIN3B, SIRPA, SIRT1, SIRT5, SIRT7, SIX1, SKIL, SKOR2, SKP1, SLAMF9, SLC10A1, SLC11A1, SLC13A3, SLC16A1, SLC16A3, SLC17A7, SLC1A5, SLC22A1, SLC25A1, SLC25A18, SLC25A21, SLC25A23, SLC25A24, SLC25A30, SLC25A5, SLC26A2, SLC26A6, SLC2A11, SLC30A10, SLC35B3, SLC38A2, SLC39A12, SLC39A13, SLC4A2, SLC4A7, SLC51A, SLC5A3, SLC5A6, SLC6A1, SLC6A12, SLC6A13, SLC6A9, SLC7A11, SLC8A1, SLC8B1, SLC9A1, SLFN14, SLIRP, SLIT2, SLITRK1, SLITRK3, SMAD2, SMAD4, SMARCA2, SMARCA5, SMARCAL1, SMARCD1, SMARCD2, SMPD4, SMR3A, SMURF1, SMYD2, SNAP25, SNAPIN, SND1, SNRPB, SNX33, SNX6, SNX7, SOCS2, SOCS4, SOCS5, SOD1, SOD2, SORT1, SOX10, SOX17, SOX30, SOX6, SP2, SP3, SPDYA, SPECC1, SPEF2, SPG21, SPHK1, SPINK5, SPINK6, SPN, SPO11, SPP1, SPPL3, SPSB4, SPTB, SPTBN4, SPTSSB, SRC, SREBF2, SRF, SRGAP2, SRSF7, ST3GAL4, STAT1, STAT3, STAT5B, STAT6, STC2, STK11, STK26, STK32C, STK35, STK4, STOML2, STX19, STX2, STYK1, SUPT20H, SURF1, SUV39H1, SV2A, SYCE2, SYPL2, SYT10, SYT17, SYT4, SYT5, SYT9, TAAR5, TADA2B, TAF1, TAF3, TAOK3, TAX1BP3, TBC1D20, TBCC, TBL1X, TBX3, TBX5, TCAF2, TCERG1, TCF7L1, TCP10L, TEC, TECR, TERF2, TERT, TFAP2A, TFAP4, TFDP2, TFPI, TGFB1, TGFB2, TGFBR3, TGM2, TH, THEM4, THOC2, THRB, TIMM13, TIMM29, TIMM8A, TINF2, TIPARP, TIRAP, TJP1, TJP2, TLE3, TLR2, TLR3, TLR4, TLR9, TMED1, TMED7, TMED9, TMEM100, TMEM175, TMEM37, TMEM38B, TMEM86B, TMIGD2, TNF, TNFRSF13B, TNFSF11, TNFSF14, TNFSF18, TNKS, TNKS2, TNN, TNNC1, TNNT2, TNPO2, TNR, TNS2, TOR1A, TP53BP1, TP63, TPBG, TPCN1, TPP1, TPR, TPX2, TRA2B, TRAF2, TRAF3, TRAF6, TRAPPC2, TRIB1, TRIM32, TRIM37, TRIM39, TRIM54, TRIML2, TRIOBP, TRIP11, TRPM4, TRPM6, TRRAP, TSC2, TSEN2, TSNARE1, TSPAN17, TSPAN6, TTBK2, TTC8, TUBA3C, TUBAL3, TUBB3, TUBB6, TUBB8B, TULP1, TUT4, TWF1, TWIST1, TXNL4A, U2AF2, UBA52, UBA6, UBE2C, UBE2J1, UBE2N, UBE2V1, UBE2V2, UBQLN2, UBR4, UBXN11, UFSP2, UGT2B10, UMPS, UNC13D, UPF1, UPF3B, URAD, USP14, USP2, USP44, USP6, USP9X, UVRAG, VAMP3, VANGL1, VANGL2, VASN, VCL, VCP, VEGFC, VHL, VPS11, VPS13A, VPS16, VPS35, VPS37A, VPS4B, VPS8, VSTM4, VWA1, VWA2, WAC, WAS, WDR1, WHAMM, WIPF2, WNT2, WNT6, WNT7A, WRAP73, WTIP, XCL2, XIAP, XKR8, XPO4, XRCC3, YME1L1, YTHDF3, YWHAE, YWHAQ, ZBED1, ZBTB17, ZC3H12A, ZCRB1, ZDHHC17, ZDHHC21, ZDHHC8, ZEB2, ZFAND2B, ZFP36, ZFP36L1, ZFP69B, ZFYVE26, ZIC3, ZMYND15, ZNF219, ZNF266, ZNF276, ZNF304, ZNF354B, ZNF506, ZNF540, ZNF558, ZSCAN21
